Source: Rummagene, which extracts columns of genes from supplementary tables. Genes are given as human symbols even where the study used another organism, and not in the table's order.

Genes (14): KCNJ13, IFIT1, APOC2, IFITM3, CXCL2, RPL4, SLC9A3, AQP10, SLC5A1, MX1, IL6, APOA1, APOA4, AQP8
Column: DataSheet_1.docx-0-

Paper: PMC10845347
